Paper: PMC5266606
Gene lists read by software from the paper's tables and supplementary files (Rummagene). Names were converted to human gene symbols, whatever the organism studied; row order is not kept.

Column: v1.xml-Table_1-Chem_Class
Genes (5): C4B, ABCD1, CYP19A1, ALLC, TP63
